Paper: PMC8648563
Gene lists read by software from the paper's tables and supplementary files (Rummagene). Names were converted to human gene symbols, whatever the organism studied; row order is not kept.

Column: 41588_2021_972_MOESM3_ESM.xlsx-Table4c-TF
Caption: by single-cell transcriptomics—single-cell RNA sequencing (scRNA-seq) and single-nucleus RNA sequencing (snRNA-seq)—alongside spatial transcriptomics methods (**1**)  Supplementary Tables. Table 1: Metadata of samples, including biopsies and deceased transplant donors, for scRNA-seq, snRNA-seq and Visium analysis. Table 2: Excel file containing the quality control uterine atlas. Table 3a: Relative contribution of single-cell-derived signals from healthy endometrium in explaining bulk transcriptomes of endometrial cancers (430 endometrioid and 122 serous endometrial). Table 3b: Correlations of SOX9+LRG5+ exposures to clinical TCGA data found within the 313 endometrial adenocarcinomas that have an exposure for either SOX9+LRG5+ or SOX9+LRG5− above the intercept value. Statistical significance of these correlations is reported by a two-sided t-test and by a two-sided Wilcoxon test. Table 3c: Table containing metadata of patients with endometriosis from GSE141549 included in our analysis. Table 4a: Table containing differentially expressed genes in the main epithelial subpopulations detected in the scRNA-seq dataset. Statistical significance of differentially expressed genes is reported with DESeq2 and Wilcoxon, where reported P values correspond to two-sided tests before and after FDR correction. Table 4b: Table containing Dorothea TF activities estimated in the epithelial subpopulations in the scRNA-seq dataset. Each row represents a TF/cluster analysis. Table 4c: TFs predicted to be both differentially active and expressed. Table 5: Table containing differentially expressed genes in the main epithelial clusters detected in the Visium dataset. Reported P values correspond to two-sided tests before and after FDR correction. Table 6a: Differentially expressed genes in the main and epithelial subsets in vivo. Statistical significance of differentially expressed genes is reported with DESeq2 and Wilcoxon, where reported P values correspond to two-sided tests before and after FDR correction. Table 6b–f: Table containing CellPhoneDB interactions (epithelial–epithelial & fibroblasts–epithelial) predicted for the lumenal proliferative, lumenal secretory, functional proliferative, functional secretory and basal microenvironments. Columns represent interaction cell pairs, and rows represent the interactions. Table is binary, with 1 indicating that all the members of the interaction are expressed in at least 10% of cells and at least one member is a differentially expressed gene in any cell type in the pair with a positive log fold change and FDR < 0.001. Table 7: Metadata of samples to derive endometrial organoids. Table 8: Quality control details of the scRNA-seq dataset obtained from organoid cultures, which detail the list of samples obtained with hormone and inhibitor treatments. Table 9a: Number of cells from the organoid populations predicted to correspond to cell type classes learned by a logistic regression model defined using the in vivo epithelial  [...]
Genes (207): ZNF592, ZNF714, ZNF132, ZNF462, CREB3L1, IRX3, ZNF805, KMT2A, MYB, ZNF44, ZNF627, ARID1B, RELA, EPAS1, ZNF544, THRA, GABPA, MYC, FOXO4, NFIC, LHX1, FOXJ2, ZNF652, BACH1, MAFF, ZNF181, ZNF883, IKZF2, TFAP4, FOXM1, SOX30, TGIF2, ZNF93, RELB, MYCN, ZNF211, CREB3L4, MIER1, ZNF782, ZNF454, FOXK1, HES6, ZBTB11, CSRNP1, ZNF808, ZNF337, CEBPD, ATF2, MEIS1, ZNF493, SMAD6, ESR1, ZNF682, ZNF665, ZNF860, SSRP1, PROX1, SREBF2, ZNF461, ZNF347, TEAD4, RXRG, HEY1, ATF6, GLI3, PBX2, LEF1, MEIS2, EGR1, ZKSCAN3, BCL6, ZNF460, ZNF543, E2F3, REL, RFX2, ZNF567, TEAD2, SATB1, E2F4, SMAD1, TEAD1, HIVEP3, E2F1, YBX2, MAX, ZNF681, ZNF425, STAT3, E2F7, ID1, ZNF697, HIF1A, ZNF577, PPARG, MAFB, ZNF491, SP4, MXI1, MYBL2, RFX8, AHR, FOXJ1, TP53, TFDP1, ZBTB20, DEAF1, ZNF749, NCOR2, PBX3, MKX, XBP1, ETS1, KDM5B, KMT2B, TCF7, NFKB1, ETV4, USF2, TP73, SOX6, ZSCAN1, RORA, BATF, TCF7L2, ZNF541, NR3C2, ZNF100, ZNF217, ZNF384, PAX7, ZNF764, ZNF713, YBX1, ELK4, NCOA3, ZNF614, HSF5, BACH2, TCF7L1, ZNF143, ZNF607, ZNF19, ZNF570, THAP1, ZNF230, ZNF530, ZNF117, NCOA1, FOXP1, AR, PPARD, ELK1, RFX1, ZNF550, HMBOX1, ZNF660, TCF12, ZBTB7A, KLF5, ZNF154, ZNF726, ZNF160, KLF4, NR4A3, RARB, SNAPC4, HMGA1, ZNF415, ZNF17, ZIC2, SP1, ZNF253, ETV1, ZNF829, ZNF443, DMRTA1, ZHX2, SIX2, SOX13, ZNF404, ZNF107, ZNF836, ZNF83, MTA2, IRF3, ARID2, CREB3L2, NPAS1, IKZF4, ZNF799, RARG, FOXK2, SALL1, JUNB, BHLHE40, E2F2, NCOR1, ID3, NONO, ZNF439, STAT1, PGR, ZBTB33, FOXN4, ATF4, HOXC4

Column: 41588_2021_972_MOESM3_ESM.xlsx-Table10c-TF; 41588_2021_972_MOESM3_ESM.xlsx-Table10d-TF
Genes (507): HIVEP3, SALL1, ZNF420, GABPA, ZFP37, ZNF551, HES6, ZNF433, PPARG, ZNF223, STAT5A, ZNF772, NPAS2, ZNF773, TFAP2A, RBPJ, FOXF1, THAP11, CEBPB, ZIK1, ZNF670, ZNF2, LHX2, ZNF416, TCF4, KDM5A, ATF6B, NR1H2, ZNF266, SMAD6, ONECUT1, SP2, EHF, ZNF148, MKX, STAT2, ZNF626, ARID2, ZNF782, ZNF718, ZNF658, ZNF181, ESR1, ETV1, ZNF83, SNAPC4, HOXB6, ZNF254, HOXB7, ZNF808, NR4A1, FOXJ2, DMRTA1, ZNF24, ZNF425, IRF3, ZFX, E2F7, ZNF19, MYBL2, HOXC11, LHX1, ZNF442, HNF4G, HOXA1, POU2F2, MAX, SP6, ZNF792, TCF23, FOXP2, XBP1, ZNF595, VDR, NCOA1, DEAF1, ZNF460, ZNF681, ZNF285, ZNF823, KLF9, ZNF23, ZNF280B, ZNF671, ZNF165, GATA3, JARID2, TEAD2, FOXA2, SOX30, ZNF594, ZNF566, DNMT3B, LYL1, NFIL3, ZNF384, ELK4, RFX1, ZNF253, POU1F1, NR1I2, CLOCK, NCOA2, IRF2, ZNF132, RCOR1, STAT1, ZNF610, TBXT, SOHLH1, SMAD1, HINFP, ZNF530, SNAI2, ZNF749, ZNF454, ZNF583, FOXJ1, ARID1B, ETV6, ZNF470, ZNF652, ELF1, FOXK2, MZF1, MEIS1, ZNF674, ZNF311, ZNF514, HMBOX1, PBX3, HNF1A, RARG, ZNF714, TEAD1, MTA2, IRX3, HEY1, MYOD1, SSRP1, BCL6, NCOA3, NFYC, NR2F6, BACH1, THAP1, ZNF860, ZNF304, E2F5, FOXO3, KLF10, SIX5, EPAS1, ZNF605, HMGA2, BHLHE40, ZNF77, TCF3, SNAI1, ZNF620, HIF1A, ZNF211, MIDEAS, ZNF613, ESRRA, FOXM1, PRDM14, SPI1, ASCL1, TLX1, EGR1, ZNF550, CREM, ZNF764, TOX3, CSRNP1, ZNF112, FOXC1, IRX1, RUNX1, RXRG, ZEB2, CTCF, ZNF93, BMAL1, ZBTB33, NR0B1, SOX13, HOXC4, NEUROD6, STAT3, ZNF117, GATAD1, MAFF, ZKSCAN7, IRX4, NR1D1, FOXN4, ZBTB11, GATA4, JUN, SIX4, RORA, TCF25, TP73, MTA1, TEAD4, UBTF, HOXA3, ZNF570, ZNF883, E2F1, ZNF415, ZNF79, BACH2, HNF4A, NCOR1, ZNF337, CREB3L4, FOXO6, CREB3L1, ID3, SP3, CREB1, ATF2, NFYB, SALL3, KLF3, HOXA7, ZNF541, ZNF639, FOS, DMRT1, SMAD7, ZNF100, ZNF571, NFATC3, MXI1, DLX5, RARB, CUX1, GATA6, TOX2, ZNF30, AHRR, TAF1, OSR1, ARID3A, NFKBIA, ZIC2, ERG, SMARCC2, ZNF484, ZNF17, NR2F2, CTCFL, ZNF592, ZNF232, TP53, MEF2A, NR5A2, ZBTB20, PKNOX1, ZNF429, JUNB, ZNF665, ZBTB7A, NFIA, NFATC1, NR3C2, ZFP92, NPAS1, ZNF573, CREB3, MAZ, KMT2B, AR, ZNF660, IRF9, ZNF615, ZNF274, CEBPG, EBF1, SOX6, ZBTB32, MYC, HOXD10, SATB1, ZNF737, HIC1, DDIT3, IRX5, ZNF14, RXRB, NR4A3, DMRTB1, IRF8, NKX3-1, MAF, HSF5, ZNF44, KLF13, IRF1, IRX2, ZNF419, KLF6, ELK1, FOXE1, DNMT1, NEUROD1, RELA, GLI3, PRDM1, ZFP30, FOXP1, EGR2, ZEB1, ZNF417, ZNF880, ZNF614, RBPJL, NR1D2, ZSCAN21, ZNF75A, NR4A2, BATF, ZBED1, NR2C2, ZNF441, E2F6, ZFP69, SIM1, HNF1B, KLF2, TEAD3, HMGA1, TCF7L1, HOXB9, FOSL1, ZNF235, SMAD3, ZNF836, RFX8, ZNF404, ZNF229, TSC22D4, E2F4, ZIC5, ZSCAN20, NFKB2, FOXA1, RARA, SOX17, ZNF256, KLF5, IKZF1, ZBTB16, ZNF143, HHEX, ZKSCAN3, ZNF230, NFATC2, ZHX2, ZNF790, ZNF461, ZNF439, FEZF2, ATF7, ZNF585B, ZNF567, ZNF555, MTA3, THRB, ZNF525, ZNF627, ZNF597, SP1, ZNF557, YY1, SREBF1, ZNF347, GRHL2, CREB3L3, SMAD4, TCF15, ZSCAN2, BCL3, ZNF813, TBP, ZNF160, MBD1, LMX1A, FOXO1, ZNF559, RFX2, ZNF600, IKZF2, ZNF682, GATA2, FOXK1, HAND1, SPDEF, TP63, ZNF493, ZNF189, MAFG, TCF7, ZNF208, USF1, ZNF765, SIX6, ATRX, ZNF805, KMT2A, ZNF713, MNT, PBX2, NCOR2, THRA, NFKB1, SP4, IRF7, MEIS2, ZNF607, BCL11A, ZKSCAN2, HES1, NR2F1, ZNF217, ZNF572, ZBTB49, KDM5B, ZNF382, ZNF544, ZNF829, ZKSCAN1, IRX6, MAFB, ETS1, DNMT3A, ZNF565, PROX2, NR1H3, ZNF426, ZNF222, ZNF462, ZNF835, ZNF740, MITF, ZNF527, ZNF501, TFAP4, ZNF726, ZNF107, ZSCAN32, ZNF879, ATF4, ZNF10, RELB, TFCP2, ZNF155, NONO, CREB3L2, NHLH2, YBX2, ZNF578, ZNF577, ZNF154, ZXDA, ZBTB26, ZNF763, ARID1A, PITX1, NFE2L1, ZSCAN1, ZNF844, TCF12, ZNF697, ZNF799, NKX2-2, ZNF543, MSC, ZSCAN16, HSF1, ZNF669, SMAD2, ELF3, ZNF491, MAFK, FOSB, KLF1, ZNF677, ZNF284, ZNF568, SMAD5, ZNF443, PPARA, MIER1, TFDP1, AHR, TGIF2, NR6A1, ID1, USF2, DMRTC2, IKZF4, SP5

Column: 41588_2021_972_MOESM3_ESM.xlsx-Table13b-TF
Genes (560): ZNF266, HOXD10, NR2C2, TCF12, HNF4A, TAL1, ZNF501, ZNF217, CTCF, ARID1B, PITX2, THRA, ZSCAN2, TCF7L1, BACH2, ZNF44, CREB3, ZNF155, TSC22D4, MIDEAS, MTA1, ETV1, MNT, ZNF829, NFATC3, NR1H2, ZNF792, RELA, ZNF229, TCF7, SIX2, PRDM14, TCF4, IRF4, FOS, ZNF429, TP53, FOXN4, ZNF415, ZFP69, ZNF10, IRX1, GRHL2, ZNF419, ELF5, ZNF426, CREB3L3, POU2F2, ARID3A, TEAD4, NEUROD6, MAZ, ZNF425, MTA2, NPAS1, SNAI1, NR1I2, HOXC4, ZNF658, ZIC5, NR0B1, TCF23, ZNF697, IRF9, CUX1, ZNF280B, IRX3, NCOA2, ZNF676, SNAI2, TAF1, TP63, NR6A1, E2F1, POU1F1, IRF3, ZNF578, TEAD3, MXI1, ZNF461, ELK1, SIX6, MAFB, PROX1, ZNF772, ZSCAN21, HOXC8, YBX2, ZNF620, ESR1, MEF2A, MAFF, ZNF337, ZNF605, AHRR, SATB2, ZNF571, DEAF1, AHR, KLF10, ZFP92, SMAD3, NKX3-1, SMAD5, ZNF527, PROX2, CEBPB, SP5, ZNF674, ELK4, ZNF75A, MBD1, SIM2, ZNF223, CSRNP1, IRX5, SOHLH1, ZNF311, ZNF77, FOXJ1, GATA3, PKNOX1, POU3F2, HOXA3, SMAD4, ASCL1, ZNF221, HOXA10, ZNF285, ZBTB7A, HNF1A, HIVEP3, ZBTB11, NR2F1, USF1, TFDP1, NCOA3, ZNF274, ZNF763, RORA, BACH1, TGIF2, ZNF222, RCOR1, RARB, PAX7, ZNF595, ZNF726, RARA, TFAP4, FOXF1, ZNF148, SMAD7, IKZF4, FOXO1, ZNF682, ZNF79, DDIT3, PPARA, ETS1, NR1D2, NKX2-2, NCOA1, ELF1, KDM5A, ZNF442, RXRG, ZNF749, ZNF112, CEBPA, ZKSCAN7, ZNF24, BATF, FOXK1, ZNF557, ZNF808, ZNF491, TBXT, BCL11A, MITF, FOSB, ZNF610, TFAP2A, ZNF572, ZNF304, SOX13, BHLHE40, HAND1, ZNF382, ZNF470, BMAL1, MKX, FOSL1, MTA3, ZSCAN20, ZNF835, SREBF1, VSX2, HOXA1, FIGLA, IRF2, MEF2C, ZNF559, VSX1, HNF1B, STAT3, DMRT1, PPARG, PITX1, ARID2, KLF5, GLI3, ZNF544, THAP1, ZNF713, TEAD2, TP73, ZNF669, ZNF614, RBPJL, KLF13, RBPJ, BCL3, ZNF613, JUNB, PAX3, SP4, PRDM1, SP6, HOXB7, NR5A1, RFX8, ZNF165, SMAD2, ZNF823, ZNF805, PAX5, POU4F2, TBX21, NR2F2, ZNF117, IRX2, AR, EOMES, E2F7, RXRB, TOX2, HHEX, PBX3, NEUROD1, LYL1, MAFG, ZXDA, E2F4, ZNF573, ZNF208, NR1D1, ZNF83, ZNF100, HINFP, ZNF555, IKZF1, ZNF677, KMT2A, ZNF737, ZNF836, HOXA6, ZNF14, UBTF, MZF1, FOXC1, KMT2B, SSRP1, EGR1, USF2, KDM5D, HOXA4, ZNF462, FOXP2, ZBTB32, ZNF404, EPAS1, NFE2L1, SPI1, E2F6, RFX2, SATB1, MYBL2, TFCP2, TBP, SIM1, ZNF484, ZNF384, CREB3L4, ATRX, CREB1, ERG, MAFK, ZNF585B, HES1, MAF, FOXA2, HOXA7, ID3, EHF, ZNF347, EBF1, LHX1, NHLH2, MIER1, ZNF567, NFATC1, TCF3, SNAPC4, NR0B2, LHX2, SOX6, NFYC, ZNF160, MEF2B, ZNF551, ONECUT1, HSF1, ZNF143, LMX1A, ZNF880, ZNF253, ZNF19, FOXO6, ZNF639, ZNF714, ESRRA, SMARCC2, TEAD1, SMAD6, NR4A3, SALL1, NFE2, ZNF592, ZNF2, ZNF583, ARID1A, CREM, SOX17, ZNF652, ZNF543, ZNF718, ELF3, FOXP1, NR4A1, ZNF790, ZNF439, SP1, HNF4G, OSR1, NR3C2, HSF5, ID1, DLX5, ZNF670, ZNF254, HOXC11, FOXJ2, CLOCK, ZNF525, MYOD1, ZNF23, ZKSCAN3, HIF1A, GLI1, BHLHE22, TOX3, THRB, ZNF30, XBP1, NR4A2, CEBPE, PBX2, NFATC2, RARG, ZNF607, ZBED1, HOXC6, ZKSCAN2, ZNF879, ZNF615, ZNF132, ZBTB49, ZEB2, IRF7, KLF2, ZNF541, ZNF443, RFX1, FOXD3, HOXB13, ZNF740, E2F5, IRF8, KDM5B, ZNF454, FOXK2, IRX4, ZNF764, NFYB, TCF15, FOXP3, HOXA9, DNMT3B, NFKBIA, ZNF813, DNMT3A, PAX4, PDX1, DNMT1, FEZF2, ZNF681, ATF2, LHX8, NPAS2, GFI1B, CTCFL, SALL3, STAT2, ZNF597, ZNF860, CREB3L1, ZSCAN16, ATF6B, BCL6, IKZF2, ZSCAN1, DMRTC2, NFIL3, HOXB6, ZNF256, FOXM1, NFIA, FOXE1, SOX11, SOX30, ZNF181, ZNF211, ZNF420, ZNF565, ZIK1, NR1H3, MEIS2, NCOR1, DMRT2, ZNF107, OTX2, ZNF844, ZBTB26, HEY1, SPIB, NFKB2, GATA4, ATF7, NR2F6, IRX6, HMBOX1, ZNF93, ZNF550, SP3, ZNF570, RUNX1, ZNF627, ZNF17, ZNF416, STAT5A, SP2, THAP11, MSC, ZNF441, DUX4, ZNF530, FOXO3, ZNF883, ZEB1, ZNF417, ZNF154, ZFX, IRF1, ZFP37, NONO, SPDEF, YY1, KLF1, HIC1, ZBTB33, ZBTB16, GATA2, SMAD1, NR5A2, KLF6, TCF25, TLX1, ZNF782, ZNF671, HMGA2, STAT1, KLF3, NR1I3, ZBTB20, ZNF626, HOXB9, ZNF235, ZNF594, ETV6, GABPA, KLF9, ZNF568, ZNF189, ZNF799, STAT4, ZNF284, DMRTA1, RFX5, CREB3L2, FOXA1, RELB, MEIS1, ZNF660, NFKB1, VDR, ZNF773, ZFP30, ZNF232, GATA6, ZHX2, ZNF514, CEBPG, ZNF600, ZNF493, ZIC2, EGR2, ZNF433, JUN, FOXL2, ZNF460, ZSCAN32, SIX4, ZNF566, NEUROG3, ZNF230, SIX5, CDX1, ZKSCAN1, ZNF665, ZFY, ATF4, ZNF765, MAX, HES6, PAX6, MYC, HMGA1, GATAD1, NCOR2

Column: 41588_2021_972_MOESM3_ESM.xlsx-Table15a-TF
Genes (66): LHX9, ESRRA, FOXC1, FOXK1, ENO1, ELF3, VDR, NR1H4, GSX1, POU5F1, LHX8, AR, PGR, FOXH1, GBX2, NR4A1, PPARG, NR1D2, MYRF, FOXD3, THRA, E2F1, PRDM14, FOXP1, NR2F1, NR5A2, FOXO3, NR4A3, NR5A1, FOXS1, NR1I2, TBXT, PPARD, TFAP2C, KLF2, NR2C1, ESR1, LHX4, FIGLA, ESRRB, NR0B1, FOXF1, NOBOX, NR1I3, LHX2, NR2F6, FOXJ3, SOX17, LHX5, FOXL2, NR2C2, PLAG1, SOHLH2, SOHLH1, RORB, NR2F2, HNF4A, NANOS2, PPARA, NR6A1, ESRRG, NR4A2, DMRT1, NR1D1, NR3C1, NFIA

Column: 41588_2021_972_MOESM3_ESM.xlsx-Table15a-target
Genes (309): HBP1, ANXA6, FBXO32, EHMT1, IL1B, REN, POU5F1, RGS3, UGT1A1, TDRD6, IGFBP1, CD36, MBP, TGFBR2, MT2A, INHBA, IL2, MEF2C, INHA, FABP4, ZP2, ELF5, ROBO1, GSDMD, ALDH2, ACADL, NCOR1, PENK, YES1, NR1D1, LMO3, CRY1, UGT2B4, MESP2, CYP17A1, TAT, UCP3, IHH, SREBF1, VEGFA, APOA1, CYP11B2, RBP4, MUC1, DIO2, IL17A, LFNG, PRM2, SERPINC1, GJA1, ZFP42, SIRT1, BBC3, HNF4A, MAFG, CYP2B6, ACADM, SCNN1A, FASLG, OTC, SLC6A3, DLK1, KRT4, SERPINA3, INS, CNTF, MESP1, CRLF1, FN1, STRA8, LTF, IGF1, IL6, DHFR, PIWIL2, MSX1, THRSP, MCAM, FETUB, GH1, FOXO4, PTH1R, AR, NPM2, BMAL1, CAV3, BMP15, EFNB2, OGT, EOMES, CXCL2, TF, LHX8, NBN, RGS5, FGF19, DLL1, AFP, PDGFRA, TCF7L2, CES2, NR2C1, CCL4, SLCO1B1, PADI6, OXT, PPARD, GATA1, HAND1, APOM, SCD, PTGS2, CRIPTO3, SPO11, CXCL8, ADIPOR2, HGF, TSC22D3, HES5, FOXA2, GADD45B, KRT23, RRP1B, ITGA5, TIE1, BNIP3L, VBP1, NR0B1, ABCB4, SOHLH1, KLF2, CDKN1A, CRIP2, INSL3, PTEN, SLC18A2, SKP2, SERBP1, CYP3A4, LHCGR, SP3, PRM1, CEBPA, TNF, PPARGC1A, SULT1A2, EGFR, TYMS, CDX2, SENP6, MSTN, CYP11A1, PPARA, PEX11A, ANGPT1, IVNS1ABP, RGS4, SPP1, FOXL2, CASP2, SLC27A5, FABP5, GATA6, GDF9, CYP11B1, GADD45A, TCL1A, PGC, CCL3, STAR, ZP3, PTPRU, BCL2, UTF1, CLOCK, FGF4, CSNK1A1, CPT1A, NFAT5, MLYCD, KLF5, ACSL3, FAS, CLEC14A, RSPO2, SLC2A4, AMH, NDRG1, NOTCH1, TLL1, MAG, SERPINE1, G6PC1, MYC, CYP19A1, LPL, CTNND2, FOXA1, RETN, ROBO2, CTNNB1, UCP1, FADS2, VCAM1, NR0B2, ACOX1, KIT, PCK2, CYP7A1, EHHADH, CGA, MAP1LC3B, INSIG2, TSHB, MACC1, RBL2, ESR1, CCL21, MT-CO2, OSR2, CCL20, SPRR2B, APOE, SOD2, TBX3, CALB1, NGF, CCND1, ISG20, RUNX2, CYP24A1, CYP1A2, ABCB11, FOXO3, ICAM1, BGLAP, POMC, TCF15, HBB, CYP1A1, PPBP, CCND2, TBX1, RBPMS2, ATG12, NOS2, IKBKE, DMRT1, GNRHR, BAAT, ZP1, SLC27A1, FLG, CCN5, CCNG2, CCN3, CRABP2, COL4A1, SLC10A2, PERM1, NANOG, PIGF, PHEX, FABP3, PRL, NOBOX, LEF1, CYP26A1, AQP7, NR5A1, MOG, CRIPTO, HDAC2, NCOA3, FBXL7, PLP1, GHRH, ADIPOQ, KRT8, TFDP1, AGRP, BCL2L11, CCL2, APOA5, ADRB1, PPARG, PGR, PITX3, CYP8B1, TH, SOX9, FGF23, NFIL3, HSD3B2, CYP21A2, PCK1, HNF1A, LHX9, NFKBIA, STAT3, TMPRSS2, CDKN1B, FSHB, APOC3, RUNX1, OPN1SW, ESR2, EPO, DUSP15

Column: 41588_2021_972_MOESM3_ESM.xlsx-Table17-Gene_name
Genes (6): FOXJ1, TOP1, HPRT1, PAEP, SPP1, CIMAP3

Column: 41588_2021_972_MOESM3_ESM.xlsx-Table19-Target_gene
Genes (9): PAEP, NOTCH2, JAG1, EPCAM, LGR5, MKI67, HEY1, WNT5A, WNT7A

Column: 41588_2021_972_MOESM5_ESM.xlsx-ExDaFig9d_organoid1-Target; 41588_2021_972_MOESM5_ESM.xlsx-ExDaFig9d_organoid2-Target; 41588_2021_972_MOESM5_ESM.xlsx-ExDaFig9d_organoid3-Target
Genes (7): CIMAP3, HPRT1, TOP1, SPP1, TBP, FOXJ1, PAEP
